Gene lists read by software from the paper's tables and supplementary files (Rummagene). Names were converted to human gene symbols, whatever the organism studied; row order is not kept.

Genes (20): TLR1, STAT1, SP110, PSMB8, TLR2, S100B, PTX3, IL12RB1, TNFRSF1B, IL10, TLR3, PLG, TNFRSF1A, IL12B, TLR4, CLEC7A, DEFB1, MBL2, CXCR1, TLR6
Column: v1.xml-Table_1-Pathogen_Disease

Paper: PMC4988683
